Paper: PMC11004147
Gene lists read by software from the paper's tables and supplementary files (Rummagene). Names were converted to human gene symbols, whatever the organism studied; row order is not kept.

Column: 42003_2024_Article_6101.nxml-Table_1-Nearest_gene_s
Genes (15): ALAD, CA1, CP, CPS1, DENND4A, DMGDH, DUOX2, FECH, HFE, HSCB, MIMS2, SACM1L, SLC39A8, TMPRSS6, TUT7

Column: 42003_2024_6101_MOESM3_ESM.xlsx-Suplementary_Data_2-Unnamed_23
Genes (27): ALAD, ATP9A, CA1, CP, CPS1, DENND4A, DIAPH2, DMD, DMGDH, DOCK8, DUOX2, EMILIN2, FECH, HFE, HK1, HSCB, MIMS2, MORC4, OR5D13, RBFOX3, SACM1L, SCNN1B, SLC18A2, SLC39A8, TECRL, TMPRSS6, TUT7
